Source: Rummagene, which extracts columns of genes from supplementary tables. Genes are given as human symbols even where the study used another organism, and not in the table's order.

Genes (27): CA9, CCL17, CCL2, CD19, CD28, COL1A1, CSF2, CXCL8, CXCL9, FN1, FOXP3, HLA-A, HLA-DRA, IDO1, IFNG, IL10, IL4, MKI67, MPO, NKG7, NOS2, NOS3, PDCD1, SNAI1, TBX21, TNF, VEGFA
Column: mmc2.xlsx-Supplementary_Table_3-Unnamed_2

Genes (29): ARG1, CCL22, CCL7, CD160, CD274, CD40, COL1A1, COL1A2, CSF3, CTLA4, CXCL1, CXCL10, ELANE, ESCO2, GZMA, HLA-B, HLA-DRB1, IFNB1, IL2, IL5, ITK, KDR, MMP9, MRC1, MS4A1, SNAI2, TGFB1, TNF, VEGFB
Column: mmc2.xlsx-Supplementary_Table_3-Unnamed_3

Genes (28): CCL1, CCL8, CD244, CD3D, CD40LG, CETN3, COL1A2, COL5A1, CTLA4, CXCL11, CXCL12, CXCL2, FLT1, GZMB, HLA-C, HLA-DMA, IFNA2, IL10, IL13, IL1B, MMP2, MSR1, PRTN3, TGFB2, TNFRSF13C, TNFRSF4, TWIST1, VEGFC
Column: mmc2.xlsx-Supplementary_Table_3-Unnamed_4

Genes (29): ACTA2, B2M, CCL26, CCL28, CCL3, CD163, CD3E, CDK2, COL4A1, CR2, CTSG, CX3CL1, CXCL5, CYBB, HLA-DPA1, ICOS, IL10, IL21, LAG3, MMP1, NCR1, PDGFC, PRF1, SOCS3, TGFB3, TNFRSF18, TWIST2, VCAM1, XCL1
Column: mmc2.xlsx-Supplementary_Table_3-Unnamed_5

Genes (29): CCL11, CCL3, CCND1, CCR2, CCR4, CCR8, CD3G, CMKLR1, COL3A1, CSF1R, CXCL8, CXCR1, FGF2, GATA3, GZMK, HLA-DPB1, IL22, IL6, KLRC2, MMP3, PDCD1LG2, PTGS2, TAP1, TBX21, TNFRSF17, TNFRSF9, TNFSF10, VWF, ZEB1
Column: mmc2.xlsx-Supplementary_Table_3-Unnamed_6

Genes (27): BTLA, CCL4, CCNE1, CCR4, CCR8, CD27, CDH5, CXCL8, CXCR2, FAP, HLA-DMB, IKZF4, IL21, IL4I1, IRF5, KITLG, KLRK1, MIF, MMP12, NCOR2, STAT4, TAP2, TNFRSF13B, VTN, XCR1, ZAP70, ZEB2
Column: mmc2.xlsx-Supplementary_Table_3-Unnamed_7

Genes (25): AURKA, CCR10, CD22, CD226, CD80, CDH2, CSF1R, CX3CR1, CXCL5, CXCR1, FCGR3B, FLT1, GNLY, HAVCR2, HLA-DQB1, IKZF2, IL12A, IL12RB2, IL6, LGALS7, LRP1, MMP7, MMRN1, SIGLEC1, TAPBP
Column: mmc2.xlsx-Supplementary_Table_3-Unnamed_8

Genes (19): AURKB, CCL5, CD177, CD248, CD68, CD79A, CD86, CSF1, CSF1R, CXCR2, ENG, FASLG, GZMH, HLA-DQA1, IL12B, LGALS9, MMP11, PGF, TIGIT
Column: mmc2.xlsx-Supplementary_Table_3-Unnamed_9

Genes (18): CCR3, CD28, CD40LG, CD79B, CIITA, CLEC14A, COL6A1, CSF2RA, CXCL5, CXCR3, E2F1, FFAR2, GNLY, IL23A, LAMA3, PLOD2, TBX21, VSIR
Column: mmc2.xlsx-Supplementary_Table_3-Unnamed_10

Genes (14): ADAMTS4, BLK, CD5, CD83, COL6A2, CSF3R, EOMES, IFNG, KDR, LAMB3, MMRN2, MYBL2, PGLYRP1, VSIR
Column: mmc2.xlsx-Supplementary_Table_3-Unnamed_11

Genes (11): ADAMTS5, ANGPT1, BUB1, CD8A, COL6A3, CXCR4, FCRL5, KIR2DL4, LAMC2, TNFSF4, TRAT1
Column: mmc2.xlsx-Supplementary_Table_3-Unnamed_12

Genes (10): ANGPT2, CD8B, CXCL12, EOMES, ICOSLG, IL6R, LOX, PAX5, PLK1, TNC
Column: mmc2.xlsx-Supplementary_Table_3-Unnamed_13

Genes (8): CCNB1, CXCR2, ELN, FBLN1, GZMB, STAP1, TEK, TNFSF9
Column: mmc2.xlsx-Supplementary_Table_3-Unnamed_14

Genes (7): CCL15, CD70, COL5A1, FGFBP2, LUM, MCM2, VWF
Column: mmc2.xlsx-Supplementary_Table_3-Unnamed_15

Genes (6): CDH5, COL11A1, CSF1, KLRF1, MCM6, MFAP5
Column: mmc2.xlsx-Supplementary_Table_3-Unnamed_16

Genes (767): ABAT, ABCA1, ABCB1, ABCD1, ABHD3, ABTB1, ACADM, ACAP1, ACP5, ACTG1, ACTN4, ACTR3, ADA2, ADAM12, ADAM28, ADAM8, ADAMTS12, ADAMTS3, ADCY9, ADGRE1, ADGRE3, ADRM1, AHCYL1, AHCYL2, AHNAK, AHSA1, AICDA, AIF1, AIM2, AKNA, AKR7A3, AKT3, ALCAM, ALDH1A2, ALDH3A2, ALDH9A1, ALOX15, AMPD2, AMT, ANK1, ANKRD22, ANXA5, APOBEC3A, APOL3, AQP3, AQP9, ARHGAP10, ARHGAP15, ARHGAP25, ARL1, ASB2, ASGR1, ASGR2, ATIC, ATM, ATP10D, ATP5F1A, ATP5F1B, ATP5MG, ATP6V1A, ATP6V1B2, AXL, B3GALNT1, B3GALT2, B3GAT1, BACH2, BASP1, BBS12, BCL11B, BCL2, BCL2L1, BCL6, BIRC3, BIRC5, BLK, BMI1, BRIP1, BST1, BST2, BTN2A2, BTN3A2, BTNL8, BZW2, C1GALT1C1, C1QB, C1QC, C1orf162, C1orf54, C2CD4A, C2CD4B, C3AR1, C5AR2, C5orf15, CA2, CALD1, CAMTA1, CAPG, CAPZA1, CARD8, CASP3, CASP5, CASQ1, CAVIN2, CBX6, CCDC88A, CCL1, CCL13, CCL14, CCL18, CCL20, CCL21, CCL23, CCL26, CCL3L1, CCL3L3, CCL4, CCL5, CCNA1, CCNA2, CCNB1, CCR2, CCR5, CCR7, CCR9, CCT6B, CD101, CD109, CD14, CD151, CD160, CD180, CD19, CD1D, CD2, CD200, CD207, CD209, CD22, CD27, CD300E, CD300LB, CD300LF, CD302, CD33, CD36, CD37, CD38, CD3D, CD3E, CD3G, CD4, CD40, CD47, CD48, CD52, CD53, CD55, CD59, CD6, CD63, CD68, CD69, CD7, CD70, CD72, CD79B, CD83, CD84, CD86, CD8A, CD96, CDA, CDC25C, CDC5L, CDC7, CDH2, CDH3, CDHR1, CDK5, CDK5R1, CDKN3, CEACAM3, CEACAM8, CEBPA, CENPF, CETN3, CFHR3, CFL1, CFLAR, CFP, CHRM3, CHST12, CHST15, CLCN5, CLEC10A, CLEC17A, CLEC1A, CLEC4A, CLEC4C, CLEC5A, CLEC7A, CLEC9A, CLIC2, CLIC3, CLTB, CMA1, CMKLR1, CNPY3, CNPY4, CNR1, CNR2, COL23A1, COL4A1, COL4A4, COL5A3, COX7A2L, CPA3, CPM, CR2, CREB1, CREB3L4, CREB5, CRTAM, CRTC2, CRTC3, CRYBB1, CSE1L, CSF1, CSF1R, CSF2, CSF2RA, CSF3R, CSNK2A2, CSRP2, CSTA, CSTB, CTBS, CTPS1, CTSD, CTSG, CTSS, CTSZ, CXCL1, CXCR1, CXCR2, CXCR4, CXCR6, CYBB, CYLD, CYP27A1, CYP27B1, CYRIA, CYTH1, DAB1, DAB2, DACH1, DAPK1, DAPK2, DAPP1, DARS1, DAXX, DAZAP2, DBNL, DCAF12, DDX17, DDX55, DEPDC5, DGKH, DHFR, DLC1, DLEU7, DLL4, DNAJC12, DOC2B, DOCK9, DPP4, DPYD, DRC2, DUSP14, DUSP2, DUSP6, DYNLL1, DYRK2, EGR3, EIF1, EIF3M, EIF4A1, ELMO2, ELMOD3, EMP1, EMP3, ENC1, ENG, ENPP1, ENTPD5, ERBB3, ESCO2, ETS1, EVI5, EXO1, EXOC6, EXOSC9, EZH2, F11R, F12, F13A1, FABP1, FABP5, FADD, FASLG, FBXO30, FCAR, FCER1A, FCER1G, FCGR1A, FCGR2A, FCGR2B, FCGR2C, FCGR3A, FCGR3B, FCN1, FCRL1, FCRL2, FCRL3, FCRL4, FCRL5, FCRL6, FCRLA, FERMT3, FES, FFAR2, FGF18, FGF2, FGF7, FKBP4, FLT3LG, FN1, FOSB, FOSL1, FOXP3, FPR1, FPR2, FRAT2, FRMD4A, FST, FSTL1, FTL, FUCA1, FURIN, FUT4, FUT5, FYN, FZD2, FZR1, GAB3, GABARAP, GASK1B, GATA2, GATA3, GATM, GBP3, GDE1, GEMIN6, GFPT2, GIPR, GLIPR1, GLS2, GLUD1, GM2A, GMPR, GNAI1, GNG7, GNLY, GPR137B, GPR18, GPR183, GPR25, GPR27, GPR65, GPRC5C, GPSM3, GPT2, GPX1, GRB2, GREM2, GRIN1, GSS, GSTA4, GUSB, GZMA, GZMH, GZMK, GZMM, HAL, HAPLN3, HAVCR1, HDAC9, HDC, HDGFL2, HELLS, HEY1, HIGD1A, HIVEP2, HK3, HLA-DMB, HLA-DOB, HLA-DPA1, HLA-DPB1, HLA-DQA1, HLA-DQA2, HLA-E, HNMT, HOXA1, HRH1, HS2ST1, HS3ST1, HSD11B1, HSPA4, HSPA6, HSPB6, HTR2B, HUNK, HVCN1, IARS1, ICAM2, ICAM3, IDH3A, IFI16, IFITM2, IFT80, IGF1, IGF2, IGFBP5, IGSF6, IKZF1, IL10RB, IL12A, IL17A, IL17C, IL17F, IL17RA, IL17RC, IL17RE, IL18BP, IL1RN, IL21R, IL23A, IL26, IL2RB, IL32, IL34, IL3RA, IL4R, IL5RA, ILDR1, INKA2, INPP5F, IRAG2, IRF1, ISM2, ITGA2B, ITGA4, ITGA9, ITGAL, ITGAM, ITGB1, ITGB2, ITGB4, ITIH2, ITK, IVNS1ABP, KANK2, KDM4C, KIF11, KIR2DL1, KIR2DL2, KIR2DL3, KIR2DS1, KIR2DS2, KIR2DS4, KIR2DS5, KIR3DL1, KIR3DL2, KIRREL3, KLF5, KLHL21, KLHL7, KLRC1, KLRF1, KLRG1, KNTC1, KRT23, KRT80, KRT86, L1CAM, LAIR2, LAMC1, LAMP2, LAMP3, LCK, LCORL, LDB3, LGALS1, LGMN, LILRA5, LILRB5, LIME1, LIPA, LMNB1, LONRF3, LRP1, LRRC32, LRRC42, LSP1, LST1, LTC4S, LTK, MAGED1, MAK, MAN1B1, MAPK7, MARCKSL1, MARCO, MBP, MC5R, MDH1, METRNL, METTL21A, MFAP3L, MGAM, MICA, MICAL3, MICB, MINPP1, MLST8, MMD, MMP12, MMP15, MMP25, MNDA, MOCOS, MPL, MPZL1, MRC1, MS4A1, MS4A2, MS4A6A, MSRB1, MYC, MYL6B, NAA16, NCAM1, NCF1, NCOA4, NCR1, NCR2, NDUFB9, NEFL, NFATC2IP, NFKBIA, NIBAN3, NKG7, NME8, NOL11, NOS2, NOTCH3, NPL, NR4A3, NRP1, NRP2, NTRK1, NUCB2, NUF2, OFD1, OGT, OSBPL1A, P2RX5, P2RY10, P2RY14, PARVG, PDCD1, PDCD1LG2, PDCD6, PDE4B, PDE6C, PDGFRL, PDIA4, PDPN, PELO, PGGHG, PHLDA1, PHRF1, PIK3IP1, PILRA, PKD2L2, PKM, PLA2G4A, PLAU, PLEK, PNOC, PNPLA6, PORCN, PQBP1, PRC1, PRDX1, PROK2, PRSS23, PSAP, PSAT1, PSMC4, PTGDR2, PTGER2, PTGES2, PTGIR, PTGS1, PTGS2, PTRH2, RAB1A, RAB27B, RAB38, RAE1, RAET1E, RALB, RARA, RBMS3, RCSD1, RDX, REPS1, RETNLB, RETREG1, RGS1, RGS16, RHOA, RNASE2, RNASE3, RNF125, RNF128, RNF141, RPL37A, RPS24, RPS7, RPS9, RRAGD, RRP12, RTKN2, RUBCN, RUNX2, RYR1, S100A12, S100A4, S100A8, S100A9, SAMSN1, SAV1, SCG2, SDCBP, SEC14L1, SELE, SELL, SELP, SERTAD2, SETD7, SFXN3, SH2D6, SH3KBP1, SIGLEC1, SIGLEC10, SIGLEC14, SIGLEC5, SIGLEC6, SIGLEC7, SIGLEC8, SIGLEC9, SIK1, SIRPA, SIRPG, SIT1, SKAP1, SLA, SLAMF9, SLC15A3, SLC18A2, SLC25A37, SLC35B3, SLC6A4, SLC7A7, SMAD4, SMCO4, SNURF, SORL1, SOX5, SP100, SPCS3, SPIB, SPP1, SRA1, ST3GAL6, ST8SIA4, STAB1, STAC, STAP1, STAT5A, STAT5B, STEAP4, STX4, SYNM, TACSTD2, TAGAP, TAL1, TBX21, TCL1A, TEX264, TFEC, THBD, THUMPD2, TIGIT, TIMM13, TIPIN, TLR8, TLR9, TMBIM6, TMED2, TMPRSS3, TNFAIP2, TNFRSF10C, TNFRSF11A, TNFRSF17, TNFRSF1A, TNFRSF6B, TNFSF14, TNIP2, TOGARAM2, TOX4, TPK1, TRADD, TRAF1, TRAF3IP2, TRAT1, TREM1, TREM2, TREML1, TREML4, TRIB2, TSLP, TXNIP, TYRO3, UBA52, UBASH3A, UBD, ULBP1, UPK3A, UPP1, UQCRB, USP9Y, VCAM1, VIM, VNN1, VNN2, WIPF1, WNT5B, XPO6, XRCC6, YBX2, ZAP70, ZCCHC2, ZCRB1, ZEB2
Column: mmc2.xlsx-Supplementary_Table_4-Supplementary_Table_4_The_28_signatures_of_tumor-infiltrating_immune_cell_types_representing_innate_and_adaptive_immunity

Genes (5): CD80, GAPDH, IL10, MRC1, ODC1
Column: mmc2.xlsx-Supplementary_Table_5-Supplementary_Table_5_Sequences_of_primers_used_for_qRT-PCR_assays

Genes (676): AAK1, ABI3BP, ACADM, ACTA2, ACTN1, ACYP1, ADAM12, ADAMTS2, ADAMTS5, ADRA2A, AEBP1, AFF3, AHNAK, AICDA, ALDH1A3, ALDH2, AMOTL2, ANGPTL2, ANLN, ANP32E, ANPEP, ANTXR1, ANTXR2, ANXA1, ANXA4, AP1S3, APOE, APOL6, APP, ARHGAP24, ARL17A, ARL17B, ARL4C, ARRB1, ASPM, ATAD2, ATP9A, ATXN1, AURKA, AXL, BCL11A, BCL11B, BGN, BIK, BIRC5, BLNK, BRI3BP, BUB1B, BUB3, BZW2, C11orf96, C18orf54, C1QBP, C1R, C1RL, C1S, C1orf115, C3, C9orf40, CA12, CACYBP, CALD1, CAV1, CCDC80, CCL19, CCL5, CCNA2, CCNB1, CCNB2, CCND1, CCNE2, CCR5, CCT2, CCT5, CCT8, CD2, CD28, CD3D, CD3E, CD59, CD6, CD99, CDC42BPA, CDC42EP5, CDC6, CDCA2, CDCA3, CDCA7, CDCA7L, CDH11, CDK1, CDKN1A, CDKN3, CDT1, CEBPB, CEBPD, CEMIP, CENPA, CENPK, CENPN, CENPU, CEP55, CETN3, CFAP263, CFAP68, CFH, CFHR1, CHAC2, CHAMP1, CHEK1, CHI3L1, CHRDL1, CILP, CKAP2, CKS1B, CKS2, CLEC11A, CLEC2B, CLEC7A, CLMP, CLU, CMSS1, CNN3, COL11A1, COL12A1, COL14A1, COL15A1, COL16A1, COL1A2, COL3A1, COL4A1, COL4A2, COL5A1, COL5A2, COL6A1, COL6A3, COL8A1, COMP, COXFA4L3, CPM, CRIM1, CRISPLD2, CSE1L, CSF1R, CSRP2, CST3, CSTA, CTHRC1, CTNND1, CTSK, CXCL12, CXCL13, CXCL14, CXCL16, CXXC5, CYB5R2, CYP1B1, DAB2, DCAF13, DCHS1, DCK, DCN, DCTPP1, DCUN1D5, DDX11, DDX60L, DEPDC1, DHFR, DKK3, DLG5, DLGAP5, DNAJC2, DPT, DSP, DST, DTL, DUSP1, DUSP4, DUT, E2F5, E2F8, EBNA1BP2, EDIL3, EEF1E1, EFEMP1, EFEMP2, EFS, EGFL6, EGR1, EHF, ELL3, EME1, EML6, EMP1, EMP2, ENG, EPAS1, EPB41L2, ESCO2, ESD, EXO1, EZH2, F3, FABP5, FAM111B, FAM13A, FAM20C, FAM216A, FANCD2, FANCI, FAP, FAT1, FBLN1, FBLN5, FBN1, FBXO32, FBXO5, FCRL2, FCRL3, FCRLA, FERMT2, FHL1, FKBP3, FLRT2, FMOD, FN1, FNDC1, FNDC3B, FOS, FOSL2, FRMD6, FSTL1, FUT8, FYN, FZD1, G0S2, GABARAPL1, GAS1, GAS2L1, GAS7, GATA3, GATM, GBP1, GBP2, GBP4, GBP5, GCSAM, GCSH, GEMIN5, GEN1, GIMAP1, GIMAP4, GIMAP6, GIMAP7, GIMAP8, GINS1, GINS2, GJA1, GJB2, GLT8D2, GMNN, GMPS, GNL3, GOT2, GPX3, GPX8, GREM1, GRHPR, GTF3A, GXYLT2, GZMK, H1-2, H1-5, H2AC14, H2AC8, H2AZ1, H2BC11, H2BC12L, H2BC14, H2BC5, H2BC9, H3C2, HAT1, HAUS1, HELLS, HEPH, HLTF, HMGB2, HMMR, HNMT, HOPX, HS3ST3A1, HS3ST3B1, HSP90AB1, HSPA1A, HSPA1B, HSPB6, HSPD1, HSPE1, HSPG2, HTRA1, ID4, IER3, IFITM3, IFT57, IGF2BP3, IGFBP4, IGFBP5, IGFBP7, IL13RA1, IL17RA, IL1R1, IL1R2, IL1RN, IL32, IL6ST, IL7R, IMPDH2, INHBA, INSR, INTS7, IPO5, IRF4, ITGA6, ITGAM, ITGAV, ITGB2, ITGB3BP, ITGB5, ITGBL1, ITK, ITM2A, ITM2B, ITPRIPL2, JADE3, JUN, KBTBD8, KCTD12, KDELR3, KIAA1671, KIF11, KIF18A, KIF18B, KIF20A, KITLG, KLF3, KLF4, KLF7, KLHL14, KLHL23, KSR1, LAMA4, LAMB1, LAMP3, LAPTM4A, LAPTM4B, LAT, LCP2, LDB2, LDHB, LDLRAP1, LIMA1, LIMCH1, LMO2, LOX, LPAR1, LRP11, LRRC15, LRRC34, LSM5, LSM6, LTBP2, LUM, LYZ, MAD2L1, MAF, MAFF, MAL, MALSU1, MCM8, MCOLN2, METAP2, MFAP4, MFGE8, MGP, MICAL2, MIX23, MKI67, MMP2, MND1, MRC2, MRPL3, MRPL39, MRPL42, MS4A1, MSH2, MT2A, MTFR2, MTHFD2, MTHFD2L, MUC1, MXRA5, MXRA8, MYADM, MYC, MYL9, MYLK, MYO10, MYOF, NAA15, NACC2, NAV2, NBL1, NCAPG, NDC80, NDN, NDRG1, NDUFA12, NFIB, NFIC, NID1, NIFK, NME1, NNMT, NPM3, NR2F2, NRIP1, NRP1, NUAK1, NUF2, NUP88, NUPR1, NUSAP1, NXN, ODC1, OLFML3, ORC6, OSBPL10, P2RX5, PAICS, PALLD, PAPSS2, PARPBP, PARVA, PAWR, PBK, PBX1, PCDH18, PCNA, PCOLCE, PCSK5, PDCD2L, PDGFRA, PDZRN3, PECAM1, PEG10, PFAS, PHB2, PIAS2, PLAT, PLAU, PLAUR, PLEKHA2, PLEKHA5, PLK4, PLN, PLOD2, PLS3, PLSCR4, PLXDC1, PLXDC2, PMAIP1, PMEPA1, PMP22, POLA1, POLE2, POLQ, POLR3G, POSTN, POU2AF1, PPAT, PPIC, PRC1, PRDM15, PRICKLE4, PRKDC, PRRX1, PRSS23, PSAT1, PSD3, PSMG1, PSMG4, PSPH, PTGDS, PTGIS, PTPRM, PTTG1, PUS7, PXDN, RAB13, RAB30, RAB31, RACGAP1, RAD1, RAD18, RAD51AP1, RALGDS, RAN, RAPH1, RARRES2, RASGRP3, RASSF6, RBBP8, RBMS1, RBPMS, RCAN2, RFC3, RFC4, RGS13, RHOB, RIN2, RMI1, RND3, RNF138, ROBO1, RORA, RPL22L1, RRM1, RRM2, RSPO3, RTN1, RUMY1, RUMY2, RUMY3, RUMY4, RUNX2, RUVBL2, S100A11, S100A8, SAMHD1, SATB1, SCARB2, SEMA3C, SEMA4C, SEPHS1, SERPINA1, SERPINE1, SERPINE2, SERPINF1, SERPING1, SERPINH1, SFRP2, SFRP4, SH2D1A, SHCBP1, SHMT2, SIRPG, SKI, SLAMF8, SLC12A8, SLC16A1, SLC2A14, SLC2A3, SLC2A5, SLC35F6, SLC9A7, SLFN5, SLIT2, SMC2, SMC4, SNAI2, SNAPC1, SNRNP25, SNRPD1, SNRPD2, SNRPE, SNRPF, SOCS3, SOD2, SOD3, SPARC, SPC25, SPIN4, SPON1, SPP1, SPSB1, SSBP3, STEAP4, STING1, STOM, SULF1, SUV39H2, SYNPO2, TAGLN, TAX1BP3, TBC1D16, TBC1D4, TC2N, TCF7L2, TCL1A, TEAD1, TFAM, TFDP1, TGFB1I1, TGFBI, THBS1, THBS2, THY1, TIMP1, TIMP2, TIMP3, TIPIN, TJP1, TMA16, TMEM119, TMEM150C, TMEM243, TMEM45A, TMEM47, TMEM97, TNFAIP2, TNFAIP6, TNFRSF13B, TNFRSF1A, TNS1, TOMM5, TOMM6, TOP2A, TPBG, TPM1, TPX2, TRAT1, TRIP13, TRMT10C, TUSC1, TWIST1, TXNIP, TXNL1, TYMS, TYW3, UBA2, UBE2C, UBE2G1, UBE2T, UHRF1, UQCRH, UQCRHL, USP1, UTRN, VCAN, VDR, VGLL3, VIM, WDHD1, WDR12, WDR3, WDR4, WDR76, WEE1, WWTR1, XAF1, XK, YAP1, ZBTB20, ZBTB4, ZCRB1, ZFP36L2, ZNF101, ZNF107, ZNF503, ZNF614, ZNF703, ZNF718, ZNF738, ZNF804A, ZWINT
Column: mmc2.xlsx-Supplementary_Table_7-Supplementary_Table_7_DEGs_between_high_and_low_mRNAsi_groups

Paper: PMC11873660
